Gene lists read by software from the paper's tables and supplementary files (Rummagene). Names were converted to human gene symbols, whatever the organism studied; row order is not kept.

Genes (7): CYBB, NOX1, DUOX2, NOX4, DUOX1, NOX3, NOX5
Column: bt-32-4-499.nxml-Table_1-Gene

Paper: PMC11214967
